Source: Rummagene, which extracts columns of genes from supplementary tables. Genes are given as human symbols even where the study used another organism, and not in the table's order.

Genes (19): PSMD1, RPS26, RPS24, RPS15, RPS13, RPS29, RPS5, RPS16, RPS20, RPS28, HTR1E, RPS18, RPS27, RPS17, RPS25, RPS21, RPS23, FAU, RPS19
Column: v1.xml-Table_1-Subject

Paper: PMC6709592
